Gene lists read by software from the paper's tables and supplementary files (Rummagene). Names were converted to human gene symbols, whatever the organism studied; row order is not kept.

Genes (12): BANK1, CTSB, FN1, FOXP3, IL6R, IL7R, IRF7, MBP, MYD88, OAS1, PTPRC, RASGRP1
Column: main.nxml-Table_2-Gene_symbol

Genes (23): ADGRE2, ARVCF, ASB3, ATP9B, ATXN2, BCS1L, BDH1, C2orf92, CALM1, CANT1, CAP1, CAPRIN2, CEACAM19, CERS4, CRAMP1, CREM, CTBP2, CTSB, CYB561D1, DCTN1, DCUN1D2, DCUN1D4, DEMA1
Column: mmc1.pdf-2-Gene; mmc2.pdf-15-Gene

Genes (20): C4A, LETMD1, MEMO1, MORN1, MTRF1, NAPB, NME6, OCIAD1, PHRF1, PHYKPL, PLD3, PLXDC1, PPP1R12B, R3HDM4, RNF175, SLC25A19, SLC29A1, SLC71A2, SMUG1, TAF6
Column: mmc1.pdf-2-Gene_1; mmc2.pdf-15-Gene_1

Genes (15): ARB2A, DGLUCY, DNAJB14, EBPL, EEF1D, ENKD1, FAM107B, GIGYF2, IDH3A, INO80C, KRABD4, KRIT1, MATCAP1, ZDHHC18, ZNF3
Column: mmc1.pdf-3-Gene; mmc2.pdf-16-Gene

Genes (15): TAF6, TIRAP, TLE4, TLR1, TM2D1, TM9SF4, TMEM161A, TMEM218, TMEM40, TRIQK, TTC21A, USP28, XPO6, ZNF655, ZNF708
Column: mmc1.pdf-3-Gene_1; mmc2.pdf-16-Gene_1

Paper: PMC12274826
